Paper: PMC10637053
Gene lists read by software from the paper's tables and supplementary files (Rummagene). Names were converted to human gene symbols, whatever the organism studied; row order is not kept.

Column: CAS-114-4401-s003.docx-0-Mutations_and_copy_number_alterations_for_all_exons
Caption: that it can detect 124 gene mutations along with rearrangements of 13 oncogenes (Table **S1**)  Tables S1–S5  Click here for additional data file
Genes (16): ALK, BRAF, BRCA1, BRCA2, CCND1, CCNE1, CDK12, CDK4, CDK6, CDKN2A, CHEK2, CREBBP, CRKL, CTNNB1, CUL3, PDGFRA

Column: CAS-114-4401-s003.docx-0-Mutations_and_copy_number_alterations_for_all_exons_1
Caption: that it can detect 124 gene mutations along with rearrangements of 13 oncogenes (Table **S1**)  Tables S1–S5  Click here for additional data file
Genes (16): BRAF, DDR2, EGFR, ENO1, EP300, ERBB3, ERBB4, EZH2, FBXW7, FGFR1, FGFR2, FGFR3, FGFR4, FLT3, GNA11, RET

Column: CAS-114-4401-s003.docx-0-Mutations_and_copy_number_alterations_for_all_exons_2
Caption: that it can detect 124 gene mutations along with rearrangements of 13 oncogenes (Table **S1**)  Tables S1–S5  Click here for additional data file
Genes (16): ERBB4, GNAQ, GNAS, HRAS, IDH1, IDH2, IGF1R, IGF2, IL7R, JAK1, JAK2, JAK3, KEAP1, KIT, KRAS, ROS1

Column: CAS-114-4401-s003.docx-0-Mutations_and_copy_number_alterations_for_all_exons_3
Caption: that it can detect 124 gene mutations along with rearrangements of 13 oncogenes (Table **S1**)  Tables S1–S5  Click here for additional data file
Genes (16): FGFR3, MAP2K4, MAP3K1, MAP3K4, MDM2, MDM4, MEN1, MET, MLH1, MSH2, MSH6, MTAP, MTOR, MYC, MYCN, NF1

Column: CAS-114-4401-s003.docx-0-Mutations_and_copy_number_alterations_for_all_exons_4
Caption: that it can detect 124 gene mutations along with rearrangements of 13 oncogenes (Table **S1**)  Tables S1–S5  Click here for additional data file
Genes (15): NF2, NOTCH1, NOTCH2, NOTCH3, NRAS, NRG1, NT5C2, NTRK1, NTRK2, NTRK3, PALB2, PBRM1, PDGFRA, PDGFRB, PIK3CA

Column: CAS-114-4401-s003.docx-0-Mutations_and_copy_number_alterations_for_all_exons_5
Caption: that it can detect 124 gene mutations along with rearrangements of 13 oncogenes (Table **S1**)  Tables S1–S5  Click here for additional data file
Genes (16): NTRK1, PIK3R1, PIK3R2, PMS2, POLD1, POLE, PRKCI, PTCH1, PTEN, RAC1, RAC2, RAD51C, RB1, RET, RHOA, ROS1

Column: CAS-114-4401-s003.docx-0-Mutations_and_copy_number_alterations_for_all_exons_6
Caption: that it can detect 124 gene mutations along with rearrangements of 13 oncogenes (Table **S1**)  Tables S1–S5  Click here for additional data file
Genes (11): NTRK2, SETBP1, SETD2, SMAD4, SMARCB1, SMO, STAT3, TP53, TSC1, TSC2, VHL

Column: CAS-114-4401-s003.docx-1-Mutations_and_copy_number_alterations_for_all_exons
Caption: that it can detect 124 gene mutations along with rearrangements of 13 oncogenes (Table **S1**)  Tables S1–S5  Click here for additional data file
Genes (32): ABL1, ABL2, ACVR1B, AKT1, AKT2, AKT3, ALK, APC, AR, ARAF, ARFRP1, ARID1A, ARID1B, ARID2, ASXL1, ATM, ATR, ATRX, AURKA, AURKB, AXIN1, AXL, BAP1, BARD1, BCL2, BCL2L1, BCL2L2, BCL6, BCOR, BCORL1, BCR, BLM

Column: CAS-114-4401-s003.docx-1-Mutations_and_copy_number_alterations_for_all_exons_1
Caption: that it can detect 124 gene mutations along with rearrangements of 13 oncogenes (Table **S1**)  Tables S1–S5  Click here for additional data file
Genes (31): BRAF, BRCA1, BRCA2, BRD4, BRIP1, BTG1, BTK, CARD11, CBFB, CBL, CCND1, CCND2, CCND3, CCNE1, CD274, CD79A, CD79B, CDC73, CDH1, CDK12, CDK4, CDK6, CDK8, CDKN1A, CDKN1B, CDKN2A, CDKN2B, CDKN2C, CEBPA, CHD2, CHD4

Column: CAS-114-4401-s003.docx-1-Mutations_and_copy_number_alterations_for_all_exons_2
Caption: that it can detect 124 gene mutations along with rearrangements of 13 oncogenes (Table **S1**)  Tables S1–S5  Click here for additional data file
Genes (34): BRD4, CHEK1, CHEK2, CIC, CREBBP, CRKL, CRLF2, CSF1R, CTCF, CTNNA1, CTNNB1, CUL3, CYLD, DAXX, DDR2, DICER1, DNMT3A, DOT1L, EGFR, EP300, EPHA3, EPHA5, EPHA7, EPHB1, ERBB2, ERBB3, ERBB4, ERG, ERRFI1, ESR1, ETV1, EZH2, FANCA, TENT5C

Column: CAS-114-4401-s003.docx-1-Mutations_and_copy_number_alterations_for_all_exons_3
Caption: that it can detect 124 gene mutations along with rearrangements of 13 oncogenes (Table **S1**)  Tables S1–S5  Click here for additional data file
Genes (35): ETV4, ETV5, ETV6, FANCC, FANCD2, FANCE, FANCF, FANCG, FANCL, FAS, FAT1, FBXW7, FGF10, FGF14, FGF19, FGF23, FGF3, FGF4, FGF6, FGFR1, FGFR2, FGFR3, FGFR4, FH, FLCN, FLT1, FLT3, FLT4, FOXL2, FOXP1, FRS2, FUBP1, GABRA6, GATA1, GATA2

Column: CAS-114-4401-s003.docx-1-Mutations_and_copy_number_alterations_for_all_exons_4
Caption: that it can detect 124 gene mutations along with rearrangements of 13 oncogenes (Table **S1**)  Tables S1–S5  Click here for additional data file
Genes (34): ADGRA2, FGFR1, FGFR2, FGFR3, GATA3, GATA4, GATA6, GLI1, GNA11, GNA13, GNAQ, GNAS, GRIN2A, GRM3, GSK3B, H3-3A, HGF, HNF1A, HRAS, HSD3B1, HSP90AA1, IDH1, IDH2, IGF1R, IGF2, IKBKE, IKZF1, IL7R, INHBA, INPP4B, IRF2, IRF4, IRS2, JAK1

Column: CAS-114-4401-s003.docx-1-Mutations_and_copy_number_alterations_for_all_exons_5
Caption: that it can detect 124 gene mutations along with rearrangements of 13 oncogenes (Table **S1**)  Tables S1–S5  Click here for additional data file
Genes (30): JAK2, JAK3, JUN, KDM5A, KDM5C, KDM6A, KDR, KEAP1, KEL, KIT, KLHL6, KRAS, LMO1, LRP1B, LYN, LZTR1, MAGI2, MAP2K1, MAP2K2, MAP2K4, MAP3K1, MCL1, MDM2, MDM4, MED12, MEF2B, MEN1, MET, MSH2, MYB

Column: CAS-114-4401-s003.docx-1-Mutations_and_copy_number_alterations_for_all_exons_6
Caption: that it can detect 124 gene mutations along with rearrangements of 13 oncogenes (Table **S1**)  Tables S1–S5  Click here for additional data file
Genes (31): MITF, MLH1, MPL, MRE11, MSH2, MSH6, MTOR, MUTYH, MYC, MYCN, MYD88, NF1, NF2, NFE2L2, NFKBIA, NKX2-1, NOTCH1, NOTCH2, NOTCH3, NPM1, NRAS, NSD1, NTRK1, NTRK2, NTRK3, NUP93, PAK3, PALB2, PAX5, PBRM1, PRKN

Column: CAS-114-4401-s003.docx-1-Mutations_and_copy_number_alterations_for_all_exons_7
Caption: that it can detect 124 gene mutations along with rearrangements of 13 oncogenes (Table **S1**)  Tables S1–S5  Click here for additional data file
Genes (33): NTRK2, PDCD1LG2, PDGFRA, PDGFRB, PDK1, PIK3C2B, PIK3CA, PIK3CB, PIK3CG, PIK3R1, PIK3R2, PLCG2, PMS2, POLD1, POLE, PPP2R1A, PRDM1, PREX2, PRKAR1A, PRKCI, PRKDC, PRSS8, PTCH1, PTEN, PTPN11, QKI, RAC1, RAD50, RAD51, RAF1, RANBP2, RARA, RB1

Column: CAS-114-4401-s003.docx-1-Mutations_and_copy_number_alterations_for_all_exons_8
Caption: that it can detect 124 gene mutations along with rearrangements of 13 oncogenes (Table **S1**)  Tables S1–S5  Click here for additional data file
Genes (33): RARA, RBM10, RET, RICTOR, RNF43, ROS1, RPTOR, RUNX1, RUNX1T1, SDHA, SDHB, SDHC, SDHD, SETD2, SF3B1, SLIT2, SMAD2, SMAD3, SMAD4, SMARCA4, SMARCB1, SMO, SNCAIP, SOCS1, SOX10, SOX2, SOX9, SPEN, SPOP, SPTA1, SRC, STAG2, STAT3

Column: CAS-114-4401-s003.docx-1-Mutations_and_copy_number_alterations_for_all_exons_9
Caption: that it can detect 124 gene mutations along with rearrangements of 13 oncogenes (Table **S1**)  Tables S1–S5  Click here for additional data file
Genes (26): CCN6, STAT4, STK11, SUFU, SYK, TAF1, TBX3, TET2, TGFBR2, TMPRSS2, TNFAIP3, TNFRSF14, TOP1, TOP2A, TP53, TSC1, TSC2, TSHR, U2AF1, VEGFA, VHL, WT1, XPO1, ZBTB2, ZNF217, ZNF703
